Gene lists read by software from the paper's tables and supplementary files (Rummagene). Names were converted to human gene symbols, whatever the organism studied; row order is not kept.

Genes (27): NOTCH2, CST3, TMEM47, PRDX6, NKAIN4, HOPX, SLC25A18, TSPAN7, ITM2C, RAMP1, NAAA, ECRG4, ASS1, PTN, ENTPD2, PTPRZ1, SFXN5, CD9, DBI, GSTM5, GABRB1, DDAH1, GPM6B, S100A6, PHGDH, TTYH1, SPARCL1
Column: vdaf247_supplementary_data.pdf-32-PREX2

Genes (27): SIRPA, BAALC, SDC4, ATP1B2, BCL2, GNAI2, TMEM59, GSTM3, PON2, NDUFC2, NTM, TIMP3, S100A13, EMC7, CA2, DBX2, PAWR, TMEM132B, SCP2, OAT, ACSBG1, PRXL2A, SMPDL3A, TST, TNC, DAD1, CSRP1
Column: vdaf247_supplementary_data.pdf-32-SYT11

Genes (27): SLC6A11, MAGEH1, ALCAM, MSI2, SFXN1, DAB1, PDCD4, METRN, COPZ2, PTPRA, SON, ECH1, SAT1, ASCL1, FAM107A, CD82, AGT, RARRES2, CSMD1, TLE4, CNN3, ZFTRAF1, CHPT1, PTTG1IP, HLA-A, ARAP2, DHRS3
Column: vdaf247_supplementary_data.pdf-32-SEC62

Genes (27): COL9A3, WIPI1, PLIN3, MR1, GPRC5B, GOLM2, VCAM1, ALDH6A1, INHBA, BLVRB, PROCA1, HEBP1, RLBP1, IL10RB, AKAP19, UNC50, SCARB2, HAGHL, TMCO1, FAM174A, LMBRD1, SLC15A2, FUZ, IZUMO4, CANX, FOXO1, MID1IP1
Column: vdaf247_supplementary_data.pdf-32-AMPD3

Genes (27): TUSC3, TIPARP, MPC2, LYSMD2, SEPTIN8, SYF2, HSPB8, CTSZ, SOX1, ERGIC3, PDLIM4, RCN1, IFNGR1, CTSD, ENO1, PITPNM2, BMAL1, EPS15, TMED5, TPRG1L, GLDC, NDP, HSD17B12, TMEM144, TPP1, MIF4GD, PLCD4
Column: vdaf247_supplementary_data.pdf-32-LGI4

Genes (27): GCSH, SOX6, CTSA, NCKAP5, SEC11C, POR, GATM, RNH1, ACADM, DYNLT3, NECAP2, SQSTM1, HCFC1R1, PCCA, CNP, JAG1, MAGT1, MRPS14, TMEM33, ID1, HEXA, SERPINB6, HEXIM1, PLXNB1, NRARP, CCS, ABAT
Column: vdaf247_supplementary_data.pdf-32-ABHD14A

Genes (29): MFGE8, PRNP, ITM2B, S100A16, FXYD1, CSPG5, ALDOC, GFAP, DTNA, LAMP1, CKB, SLC1A2, PLA2G7, CD81, SPARC, CLDN10, CTSV, GPR37L1, FABP7, GAS1, GLUD1, QKI, ID4, SLC1A3, CLU, NTRK2, CYBA, CMTM5, MLC1
Column: vdaf247_supplementary_data.pdf-33-APOE

Genes (28): C2orf72, ATP1A1, GPX8, APPL2, C1orf198, LPAR1, VIM, GNAO1, ZFP36L1, HES5, PTGDS, SOX2, RGCC, LIX1, CHST2, PYGB, MYL9, EMID1, PAQR6, CHCHD10, ATRAID, SOX9, CBR3, TMEM100, CALCRL, SLC27A1, TAFA5, LFNG
Column: vdaf247_supplementary_data.pdf-33-LAPTM4A

Genes (29): DKK3, NAP1L5, ZFYVE21, CLMB, ECI1, SSBP2, JAKMIP1, FCGRT, IFITM3, SLC14A1, IL11RA, ARHGEF26, SYBU, OAF, NR3C1, PCSK6, TNFSF12, GAS6, PIR, S100A10, CDH4, LAMP2, DIPK1C, REEP5, CTSB, BSG, CREG2, GM2A, PLTP
Column: vdaf247_supplementary_data.pdf-33-NRXN1

Genes (29): DBP, POLR3H, ABHD14B, CTSO, PEA15, ECHDC2, AGPAT3, PREX1, TSPAN18, VAMP8, GLI1, TMBIM4, FBLN5, GLO1, NPAS3, CCDC107, TMEM176B, TSPAN33, FEZ1, SOAT1, PHLDA1, DHRS1, MFAP3L, ANTKMT, NIM1K, NXN, ZCCHC18, FJX1, APLP2
Column: vdaf247_supplementary_data.pdf-33-PRELP

Genes (29): SDC2, PGP, ADAM23, TXNDC15, ILDR2, TMCC1, FAM171B, HACL1, GABBR1, IQSEC1, FBRSL1, CASKIN1, SIRT2, FKBP10, PCSK1N, TM7SF3, ACAA1, DHRS7, ETFB, CAMK2N1, ZNF467, PHKG1, GSN, NDUFS7, SAMD5, UCP2, BGN, FGD6, NFE2L2
Column: vdaf247_supplementary_data.pdf-33-LRRC1

Genes (29): GINM1, HSD17B8, PIK3IP1, PNP, STX4, CPD, CEBPB, ASPHD2, KCNIP3, PPP2R5A, RFTN2, ITGB8, IFNAR2, TP53I13, JTB, TM9SF3, AAMDC, TSPO, TCF7L2, TPST2, MFN1, LGALS1, MYO10, GCLC, CRIP1, SYPL1, KLF9, CTNND2, SPRED1
Column: vdaf247_supplementary_data.pdf-33-HIVEP3

Genes (28): EMP2, CD63, SCRG1, PSPH, MMD2, S100A1, ARHGAP5, TSC22D4, GPM6A, ASRGL1, NDRG2, FRZB, ITIH3, PRDX1, ATP1A2, MGLL, NTSR2, THRSP, HSPA2, HTRA1, CPE, ACSL3, CAV2, PLAAT3, RABAC1, TSPAN15, ISLR, LSAMP
Column: vdaf247_supplementary_data.pdf-34-TSPAN3

Genes (28): ACSL6, RGMA, HEPACAM, HES1, SLC22A17, SLC22A4, SERPINE2, SASH1, RHOC, NHERF1, MPC1, FAM181B, ST6GALNAC5, ITGB5, LCAT, EPHA5, DEGS1, PDPN, DDRGK1, MRO, ACADL, LHFPL6, ID3, CPNE2, TMED10, MGST1, ALDH2, RAMP2
Column: vdaf247_supplementary_data.pdf-34-GPC5

Genes (27): LMCD1, IL17D, PC, SLC13A5, PADI2, TSPAN12, TIMP2, ATP1B1, PCDH10, SHROOM3, PPT1, WSCD1, TTYH3, NWD1, LRP4, FBXO2, IKBIP, PACSIN3, ADCYAP1R1, DDO, EPHB1, PSENEN, SLC20A2, GEM, SNX3, EEF1D, RAB34
Column: vdaf247_supplementary_data.pdf-34-KLHDC8B

Genes (28): KCNB1, SBDS, CAMK2D, ACAA2, GGH, EPDR1, TMEM256, SDF2, TSHZ2, SSR3, HADHB, PHYH, CPXM1, DNAJC3, TMEM218, PTCH1, GABRG3, SAR1B, FEZF2, GPX4, PIGP, TRIP6, ZFP36L2, SFRP1, ACSS1, SLC6A9, HIBADH, TPCN1
Column: vdaf247_supplementary_data.pdf-34-THBS4

Genes (27): KLF15, TEX264, KLHL23, CTSF, ARX, IGSF11, CLYBL, KIF1A, BPHL, IL18, LENG8, ZCCHC24, LIMCH1, MORN2, CTDSPL, B2M, CEBPD, SLC6A1, ABHD4, ARL6IP5, AHCYL1, FSTL5, SREBF1, NR2E1, RHOA, RSPH9, RCN2
Column: vdaf247_supplementary_data.pdf-34-TMEM147

Genes (28): SRI, VKORC1, AMIGO1, FNBP1, KLHL5, NRXN2, ATE1, CCSER2, GNB4, PHACTR1, SLC50A1, FZD1, IGDCC4, NPEPL1, FMN2, TMEM9B, TOR1AIP1, CYP20A1, DAG1, SMPD2, EFNB1, GRIA2, RNF130, AIG1, HSD17B4, PHYHIPL, BCAP31, DTD1
Column: vdaf247_supplementary_data.pdf-34-SGCB

Genes (13): TRPS1, PSAP, KCNJ10, GNG5, RIIAD1, S1PR1, CD302, GSAP, ALDOA, SPCS2, CTNNBIP1, TMBIM6, DCLK1
Column: vdaf247_supplementary_data.pdf-35-SCG3

Genes (12): FTH1, CABLES1, EVA1A, RFX4, CTHRC1, LOC102724560, LXN, GPLD1, CBS, GAA, LUZP2, TTLL3
Column: vdaf247_supplementary_data.pdf-35-RGS20

Genes (12): ACSF2, PXMP2, CAV1, CCDC80, PER3, RNF13, IDH2, PBXIP1, TLCD1, ATP6V0E1, KBTBD11, FGFRL1
Column: vdaf247_supplementary_data.pdf-35-DPM3

Genes (12): FERMT2, ARGLU1, VEPH1, HADH, CNTNAP2, PCDH9, TVP23B, BCAR3, IMPACT, ASAH1, NRCAM, COMT
Column: vdaf247_supplementary_data.pdf-35-CYP1B1

Genes (12): ANXA5, GNG12, ACYP2, CCN1, MCEE, LAP3, CLCN3, TCEAL6, TMED3, RTN3, GDE1, TMEM205
Column: vdaf247_supplementary_data.pdf-35-RASA3

Genes (12): CHCHD7, TMED7, RBBP9, THAP3, MPV17, DALRD3, ALDH7A1, CTNNA1, THEM4, LETM2, RSU1, ABHD12
Column: vdaf247_supplementary_data.pdf-35-PMVK

Paper: PMC12795600
